Source: Rummagene, which extracts columns of genes from supplementary tables. Genes are given as human symbols even where the study used another organism, and not in the table's order.

Genes (8): XRCC1 MGMT ERCC1 MSH6 MTHFR MLH1 MDM2 APEX1
Column: ijms-17-01482.nxml--Gene
Caption: anal margin, concomitant platinum treatment, and interval between the end of RT and surgery (**Table 2**)  Odds ratios (OR) and 95% confidence interval (95% CI) for Tumor Regression Grade (TRG) 2–5 vs. TRG 1 in rectal cancer, according to gene polymorphism and treatment. All patients were treated with fluoropyrimidines-based chemoradiotherapy (CRT). Only single nucleotide polymorphisms (SNPs) resulted significant in at least one subgroup are reported. Statistically significant associations are in bold. Group 1: 94 patients treated with oxaliplatin, fluoropyrimidines, standard dose of radiotherapy (RT) (5040 cGy); Group 2: 73 patients treated with fluoropyrimidines and high dosage of RT (5500 cGy); Group 3: 113 patients treated with fluoropyrimidines and standard dose of RT (5040 cGy). All. ch.: allelic change; M: genetic model; R: recessive; A: additive; D: dominantMXRCC1MSH6ERCC1MLH1APE1MGMTMDM2MTHFRVEGFa

Paper: PMC5037760
